Source: Rummagene, which extracts columns of genes from supplementary tables. Genes are given as human symbols even where the study used another organism, and not in the table's order.

Genes (70): ACTC1, BRIX1, CD34, CD9, CDH5, COL1A1, COL2A1, COMMD3, CRABP2, CRIPTO, DDX4, DES, DNMT3B, EOMES, FGF4, FLT1, FN1, FOXD3, GABRB3, GAL, GATA4, GATA6, GBX2, GDF3, GFAP, GRB7, HBZ, IAPP, IFITM1, IFITM2, IL6ST, ISL1, KIT, LAMA1, LAMB1, LAMC1, LEFTY1, LEFTY2, LIN28A, MYF5, NANOG, NES, NODAL, NOG, NR5A2, NR6A1, OLIG2, PAX4, PAX6, PECAM1, PODXL, POU5F1, PTEN, REST, RUNX2, SEMA3A, SERPINA1, SFRP2, SOX17, SOX2, SST, SYCP3, SYP, TAT, TBXT, TERT, TFCP2L1, UTF1, WT1, ZFP42
Column: 7127042.f7.docx-0-Unnamed_0
Caption: Table 3: Data set of the mean dCT value (±SD) of gene expression for cell lines cultured on LN521 (four passages), normalized to GAPDH. Mean dCT values (±SD) for all genes included in the TLD array. Abbreviations: dCT: delta cycle threshold; SD: standard deviation; TLDA: taqman low density array  Click here for additional data file

Genes (15): CRIPTO, DDX4, GDF3, KIT, KITLG, LEFTY1, LEFTY2, LIN28A, NANOG, NODAL, POU5F1, SF1, SOX2, SOX9, UTF1
Column: 7127042.f9.docx-0-Mean_dCT_values_SD_for_all_genes_analysed_with_qPCR_from_cells_cultured_on_feeders; 7127042.f9.docx-1-Genes; 7127042.f10.docx-0-GENE
Caption: Table 5: Data set of the mean dCT values (±SD) of gene expression of cell lines cultured on hFFs, LN521 p4 and LN521 P9, normalized to GAPDH. Mean dCT values (±SD) for all genes was analysed with qPCR. Abbreviations: dCT: delta cycle threshold; SD: standard deviation; hFFs: human foreskin fibroblasts  Click here for additional data file

Genes (23): ACTC1, AFP, CRIPTO, DDX4, GAPDH, GATA6, GDF3, KDR, KIT, KITLG, KRT7, LEFTY1, LEFTY2, LIN28A, NANOG, NEUROD1, NODAL, PAX6, POU5F1, SF1, SOX2, SOX9, UTF1
Column: 7127042.f6.docx-0-Gene
Caption: Table 1: Detailed information for the TaqMan primers (Applied Biosystems, ThermoFisher Scientific) used to analyse the RNA expression of genes related to pluripotency, stemness and differentiation, and genes expressed in male gonadal cells. Table 2: Detailed information for the primary antibodies used to analyse the protein expression of pluripotent, mesodermal, endodermal and ectodermal cells as well as for IgGs used as negative controls  Click here for additional data file

Paper: PMC5835285
